Paper: PMC9900989
Gene lists read by software from the paper's tables and supplementary files (Rummagene). Names were converted to human gene symbols, whatever the organism studied; row order is not kept.

Column: media-5.xlsx-92-Unnamed_8
Caption: KRAS hotspots using the Mutation Capsule approach when sufficient DNA remained following targeted sequencing 2**5**  Supplementary Table 5. Whole exome sequencing data and mutation calls
Genes (129): ADAMTS8 AK5 ALS2 AMIGO3 ANKRD36C ARFGEF3 ARHGDIA ASPSCR1 ASTN2 ATP2B1 C16orf96 CADPS CCDC28A CD58 CKAP4 CLSTN2 CNTFR COL6A2 CRYZL1 CSMD2 CSPG4 DLC1 DNAH17 DSCAM EHD4 EHMT1 ERICH3 FAM43A FAT2 FOLH1 FRY GAS2L1 GDI2 GFUS GIMAP2 GJA8 GPX1 HDC HECW1 HELZ2 HTR1F IGHMBP2 KCNK7 KIF17 KIR2DL4 KLF12 KRAS KRT71 LAMA2 LGALS16 LMAN2 LRP6 MAGEF1 MAMDC4 MAP1A MARCHF8 MDGA2 METTL26 MGAM2 MKRN3 MMP8 MORF4L2 MRPL14 MUC16 MYH2 MYO15A MYO1G MYO3A NCAN NCOA6 NECAP2 NEXMIF NUTM2B NYAP2 PABPC3 PANX2 PAXIP1 PCDH11X PCDH15 PCDHGC5 PEAK1 PFKFB1 PHACTR1 PLAGL2 POU3F4 PPP1R13L PRKD2 PRSS54 PSG6 PTPRB RANBP6 RBBP4 REG3A RPL11 SCAP SEC14L3 SH3RF2 SHISAL1 SIRPD SLC20A1 SLC5A4 SMIM15 SMPD1 SOX5 STK36 TBC1D22B TBC1D9B TFAP2B THEMIS2 THNSL2 THSD7A TMEM245 TNS4 TRAM1L1 TRIM10 TRIM64C TRPC4AP UBE2D4 ULK1 UMODL1 VSIG4 WDFY4 WDR13 ZBED4 ZFR2 ZIC3 ZNF536 ZNF701 ZNF729

Column: media-5.xlsx-98-Unnamed_8
Caption: KRAS hotspots using the Mutation Capsule approach when sufficient DNA remained following targeted sequencing 2**5**  Supplementary Table 5. Whole exome sequencing data and mutation calls
Genes (53): ADIPOR2 AIMP1 AKR1C2 APEX2 ARHGAP4 ARMC6 ATRX AXIN2 CCDC40 CHKB CLEC7A CMIP COL5A1 CUX2 CXCL1 CYB5R2 DCN DHX57 DNAH2 EEF2 FRG1 GARNL3 GPATCH8 GPX8 GRIN2B H3-5 HCFC1 HMGN5 IGDCC4 KCNN3 KRAS KRT7 LACTBL1 LARGE2 LRP2 MMP13 MUC3A MYO15A NEB NKAP NOX4 OR10G4 OR5L1 PCDHGB1 RGS9 SHD SIPA1L1 SLMAP SPICE1 SPIN3 TMEM229B VTN ZNF3

Column: media-5.xlsx-104-Unnamed_8
Caption: KRAS hotspots using the Mutation Capsule approach when sufficient DNA remained following targeted sequencing 2**5**  Supplementary Table 5. Whole exome sequencing data and mutation calls
Genes (101): ABCA1 ADAMTS10 ADAMTS2 ADNP2 AKAP13 AZI2 BNIP1 CACNG3 CCR9 CDC123 CDC14C CDKN2A CEL CEP350 CLCN2 CLN3 CNN1 COL12A1 CPNE5 CRYM CSMD2 CYP2J2 DDR1 DDX51 DNAH3 ECT2L FAM120A FAM193A FAM47C FBXL20 FOXP2 GNB3 GRIN1 GRM8 HEATR9 HEXD HLA-DMB HSF2BP HTR1F HTR2C IGFBP5 IGSF9B INSYN2B IRX1 ISOC1 JAG2 JAKMIP2 JUND KDM4A KIR2DL4 KRAS LUC7L2 MAGEA6 MRPS7 MSH5 MYO7B NEK1 NFS1 OR51D1 PAPSS2 PDZD2 PGM2 PI4KA PLAU PLCH1 PLK3 PLPPR3 PNISR PRR35 RAB17 RAD54L2 RESF1 RMND1 RNF123 ROBO3 RPS26 RSBN1 S1PR5 SAMD3 SCN5A SCYL1 SEC16A SLC4A11 SMAD4 SON SOX6 TDRD3 TENM3 THRA TIAM2 TIE1 TMEM119 TNPO3 TP53 TRAK1 UBA1 UNK VPS13D VSX2 ZBTB41 ZNF250

Column: media-5.xlsx-114-Unnamed_8
Caption: KRAS hotspots using the Mutation Capsule approach when sufficient DNA remained following targeted sequencing 2**5**  Supplementary Table 5. Whole exome sequencing data and mutation calls
Genes (77): ABCA13 ADGRB1 ADGRL3 AGAP3 ANKRD34C ANKRD36C ATR BOD1L1 C1QTNF4 CACNA1A CASKIN2 CCDC51 CD86 CDHR3 CEMIP2 CILP CLIC4 COQ6 CSMD3 DGKH DNAH10 DNAH14 EDEM2 EIF2AK3 ELAPOR2 ENOX1 FECH GAP43 GPR45 GPR84 GRIK4 HELT HLA-DRB1 HMCN1 ICE1 IHH ITPR1 KDM6A KIR3DL3 KRAS KRT84 LRIT2 MAP2K4 MAP3K12 MCHR2 MUC3A NFRKB NOTCH2NLC OR13H1 OR6C4 OVCH1 PCDHB15 PCLO PDGFRB PEG3 PHF2 POLDIP3 PRICKLE2 PXDN RAB2A RAI1 RBMXL2 SCN9A SOX5 SPATA17 SUGCT SYNJ1 TBC1D5 TECPR2 TRIM58 TRIM8 TRPM2 TTC28 UBN1 USP20 VGLL2 WDFY4

Column: media-5.xlsx-116-Unnamed_8
Caption: KRAS hotspots using the Mutation Capsule approach when sufficient DNA remained following targeted sequencing 2**5**  Supplementary Table 5. Whole exome sequencing data and mutation calls
Genes (92): ACAD8 ACOT2 ADCY9 ADGRE1 ADGRG6 AMIGO3 ANKRD63 AOAH ARID5B ARSH ASB8 BIRC6 BPIFB6 CAMKV CD177 CDC42BPB CDKN2A CHAF1A CLSPN COL11A1 COL12A1 CPB1 CR1L CRNN DCC DDX11 DMBX1 DUSP8 EPG5 FAM170B FRAS1 GABRA5 GALNT12 GAPT GOLGA8O H2BC18 HNRNPUL1 HUWE1 ISOC2 ITGA5 KCNJ2 KDM6A KMT2D KRAS LIPF LRRC72 LY9 MAEL MRC2 MUC6 NALCN NCAM1 NCOA6 NDOR1 NFKBIZ NLGN3 NOBOX NRXN1 OR1N1 OR2M5 OR2T4 OR8K1 PCDHA6 PER3 PIGY PLCH1 PLCXD2 POU4F1 PRDM14 PXDN RIMS2 RNF43 RYR3 SEZ6L2 SGCZ SH3TC1 SHROOM4 SIDT1 SIGLEC10 SLC22A3 SLC26A3 SLC6A1 SPHKAP SPTAN1 SSH2 STK11 STYXL2 TMEM72 TNFRSF13B TRIM64C TRIM69 YTHDF3

Column: media-5.xlsx-117-Unnamed_8
Caption: KRAS hotspots using the Mutation Capsule approach when sufficient DNA remained following targeted sequencing 2**5**  Supplementary Table 5. Whole exome sequencing data and mutation calls
Genes (31): ACVR2A CFAP46 CYFIP1 DDB1 EXO1 FLNA GGN ITPR1 KRAS MEAF6 MINAR1 MORC4 MUC17 OCM2 PNMA1 PRKAG3 PRR27 PRSS1 RADX RPL10A RSL1D1 RXFP3 SLC38A1 SLC4A11 SLC5A11 SPTBN4 SSH1 TTC7B USP8 VSIG8 WIPF2

Column: media-5.xlsx-151-Unnamed_8
Caption: KRAS hotspots using the Mutation Capsule approach when sufficient DNA remained following targeted sequencing 2**5**  Supplementary Table 5. Whole exome sequencing data and mutation calls
Genes (12): ANKRD36C CNGB1 COL4A1 EPHA10 FSTL1 GIMAP8 KRAS LAMC2 MAGIX RTL9 TIAM1 ZNF483

Column: media-5.xlsx-155-Unnamed_8
Caption: KRAS hotspots using the Mutation Capsule approach when sufficient DNA remained following targeted sequencing 2**5**  Supplementary Table 5. Whole exome sequencing data and mutation calls
Genes (31): ABCA4 ACE2 AMPH ANK3 APEX1 ASCL3 CDH5 CNTNAP5 DYNC1H1 ELMO3 ESYT1 FCRLB FHIP2A GALNT9 HDGFL2 HLX HMCN1 HNRNPF KIAA1671 KLHL2 KRAS LRP2 MUC16 PLD4 PRPH RRBP1 RYR3 SULF2 SYTL1 TICRR WDR6

Column: media-3.xlsx-Panel-Unnamed_3
Caption: slabs spanned 778 slides (range 500–1,000) and each region covered 146 slides (range 100–200) (**Supplementary Table 3**)  Supplementary Table 3. Targeted sequencing data and mutation calls
Genes (169): ABCB1 ABCC2 ABL1 ABL2 AKT1 AKT2 AKT3 ALK APC ARID1A ASXL1 ATM ATRX BRAF BRCA1 BRCA2 CBL CDA CDH1 CDKN2A CDKN2B CEBPA CHD7 CHIC2 CREBBP CRLF2 CSF1R CTNNB1 CYP19A1 CYP2A13 CYP2A6 CYP2A7 CYP2B6 CYP2C19 CYP2C9 CYP2D6 CYP2D7 DACH1 DDR1 DDR2 DDX3X DDX54 DNMT3A DPYD EGFR ERBB2 ERBB3 ERBB4 ERG ESR1 ESR2 EZH2 FBXW7 FGFR1 FGFR2 FGFR3 FGFR4 FLT1 FLT3 FLT4 FSTL5 GNA11 GNAQ GNAS GSTP1 H3-3A HNF1A HRAS IDH1 IDH2 IKZF1 IL1RAPL1 IL2RA IL2RB IL2RG INPP4B JAK1 JAK2 JAK3 KDM6A KDR KIT KLF4 KMT2A KRAS LAMA2 LCK LTK MAP2K1 MAP2K2 MAP2K4 MAP3K1 MAPK1 MED13 MEIKIN MET MGST2 MLH1 MPL MST1R MTOR MYC MYD88 NELL2 NF1 NOTCH1 NPM1 NRAS PDGFRA PDGFRB PHF6 PIK3CA PIK3R1 PLEKHB2 PSMB1 PSMB2 PSMB5 PSMD1 PSMD2 PTCH1 PTEN PTPN11 RAF1 RARA RARB RARG RB1 RET RNF43 ROS1 RPS6KB1 RUNDC3B RUNX1 RXRA RXRB RXRG SHH SHOC2 SLC22A1 SLC22A2 SLC31A1 SLC34A2 SLC45A3 SLCO1B1 SMAD4 SMARCA4 SMARCB1 SMO SNCAIP SOS1 SPRED1 SRC STK11 SUFU TAS2R38 TBC1D3L TET2 TGFBR2 TMPRSS2 TP53 TPX2 TRRAP TYK2 UGT1A5 UTY VHL WT1 YES1 ZMYM3

Column: media-3.xlsx-92-Unnamed_7
Caption: slabs spanned 778 slides (range 500–1,000) and each region covered 146 slides (range 100–200) (**Supplementary Table 3**)  Supplementary Table 3. Targeted sequencing data and mutation calls
Genes (6): GNAS KRAS RB1 RET SMAD4 TP53

Column: media-3.xlsx-104-Unnamed_7
Caption: slabs spanned 778 slides (range 500–1,000) and each region covered 146 slides (range 100–200) (**Supplementary Table 3**)  Supplementary Table 3. Targeted sequencing data and mutation calls
Genes (5): CDKN2A ERBB4 KRAS SMAD4 TP53

Column: media-3.xlsx-114-Unnamed_7
Caption: slabs spanned 778 slides (range 500–1,000) and each region covered 146 slides (range 100–200) (**Supplementary Table 3**)  Supplementary Table 3. Targeted sequencing data and mutation calls
Genes (6): ASXL1 KDM6A KRAS MAP2K4 PDGFRB TP53

Column: media-3.xlsx-116-Unnamed_7
Caption: slabs spanned 778 slides (range 500–1,000) and each region covered 146 slides (range 100–200) (**Supplementary Table 3**)  Supplementary Table 3. Targeted sequencing data and mutation calls
Genes (5): KRAS NF1 RNF43 STK11 TP53
